Paper: PMC10944514
Gene lists read by software from the paper's tables and supplementary files (Rummagene). Names were converted to human gene symbols, whatever the organism studied; row order is not kept.

Column: 41598_2024_56684_MOESM1_ESM.xlsx-TableS3-Supplementary_Table_S3_Positive_sample_rate_data_in_intron_retention_analysis; 41598_2024_56684_MOESM1_ESM.xlsx-TableS3-Unnamed_1
Genes (24): ABCA2, ADGRB2, APLP1, APP, ATP1A1, ATP1A2, ATP1A3, ATP1B1, ATP1B2, BSG, CALY, CD63, CD74, FAIM2, HLA-B, HLA-C, HLA-DRB1, ITM2B, ITM2C, LRP1, PLP1, SHISA4, SLC22A17, TSPAN7
